Paper: PMC7373427 (part 1 of 2)
Source: Rummagene, which extracts columns of genes from supplementary tables. Genes are given as human symbols even where the study used another organism, and not in the table's order.

Column: elife-57861-supp3.xlsx-Response_Human-Gene_names
Caption: SAG proteins assigned previously as base sensitive. See also Figure 3—figure supplement 1 and **Supplementary file 3**  related to Figure 3.Chemical inhibition of TgNMT. Sheet 1: Response of YnMyr enriched Toxoplasma proteins to NMTi. Sheet 2: NMTi does not significantly affect Toxoplasma proteome. Sheet 3: Response of base-sensitive Toxoplasma proteins to NMTi. Sheet 4: Response of YnMyr enriched Human proteins to NMTi. Sheet 5: NMTi does not significantly affect Human proteome
Genes (2404): A4GALT, AARS1, ABCB6, ABCC1, ABCC3, ABCC4, ABCD1, ABCD3, ABCE1, ABCF1, ABCF2, ABCG2, ABHD10, ABHD17B, ABHD17C, ABHD2, ABI1, ACAA1, ACAA2, ACACA, ACAD9, ACADVL, ACAP2, ACAT1, ACAT2, ACBD3, ACLY, ACO1, ACO2, ACOT7, ACOT8, ACOT9, ACOX1, ACP2, ACP3, ACSL1, ACSL3, ACSL4, ACSS3, ACTB, ACTBL2, ACTG1, ACTN1, ACTN4, ACTR10, ACTR1A, ACTR1B, ACTR2, ACTR3, ACVR1, ADA, ADAM10, ADAM17, ADAR, ADCY3, ADCY6, ADD1, ADD3, ADGRA2, ADH5, ADK, ADPGK, ADRM1, ADSL, ADSS2, AGPAT1, AGPS, AGTRAP, AHCTF1, AHCY, AHNAK, AIFM1, AIFM2, AIMP2, AIP, AK1, AK2, AKAP12, AKR1A1, AKR1B1, AKR7A2, ALAD, ALCAM, ALDH18A1, ALDH1A1, ALDH1B1, ALDH1L2, ALDH2, ALDH4A1, ALDH7A1, ALDH9A1, ALDOA, ALDOC, ALG1, ALG3, ALG5, AMIGO2, AMPD2, ANAPC7, ANKFY1, ANKH, ANKIB1, ANKRD24, ANO10, ANO6, ANO7, ANP32B, ANPEP, ANTXR1, ANTXR2, ANXA1, ANXA11, ANXA3, ANXA4, ANXA5, ANXA6, ANXA7, AP1AR, AP1B1, AP1G1, AP1M1, AP1S1, AP2A1, AP2A2, AP2B1, AP2M1, AP3B1, AP3D1, AP3M1, AP3S1, APC2, APEH, APEX1, APH1A, API5, APMAP, APOOL, APPL1, APPL2, APRT, ARCN1, ARF4, ARF5, ARF6, ARFGAP1, ARFGEF1, ARFGEF2, ARFIP1, ARHGAP1, ARHGAP17, ARHGAP18, ARHGDIA, ARHGEF2, ARL1, ARL13B, ARL15, ARL3, ARL4A, ARL4C, ARL5A, ARL5B, ARL6IP1, ARL6IP4, ARL6IP5, ARL8B, ARMC10, ARMC9, ARMCX2, ARMCX3, ARMH3, ARPC1B, ARPC2, ARPC3, ARPC4, ARPC5, ARSA, ARSB, ASAH1, ASMTL, ASNS, ASPH, ASS1, ATAD3A, ATAD3B, ATG3, ATIC, ATL3, ATP11B, ATP11C, ATP13A1, ATP13A3, ATP1A1, ATP1B3, ATP2A2, ATP2B1, ATP2B4, ATP2C1, ATP5F1A, ATP5F1B, ATP5F1C, ATP5F1D, ATP5MF, ATP5MK, ATP5PB, ATP5PD, ATP5PO, ATP6V0A1, ATP6V0A2, ATP6V0C, ATP6V0D1, ATP6V1A, ATP6V1B2, ATP6V1C1, ATP6V1D, ATP6V1E1, ATP6V1G1, ATP6V1H, ATP8B3, ATP9A, ATP9B, ATRN, ATXN10, AUP1, B4GALT1, B4GALT7, BABAM1, BAG2, BAG5, BAG6, BANF1, BASP1, BAX, BCAM, BCAP31, BCL2L12, BCLAF1, BDH2, BDKRB2, BET1, BET1L, BID, BKGD, BLVRA, BLVRB, BMERB1, BMPR1A, BORCS5, BRAT1, BRI3, BROX, BSG, BTBD7, BTF3, BUB3, BYSL, BZW1, BZW2, C1QBP, C3orf52, C8orf82, CAB39, CACNA2D1, CAD, CALD1, CALHM2, CALHM5, CALR, CALU, CAMK2D, CAMLG, CAND1, CAND2, CANX, CAP1, CAP2, CAPG, CAPN1, CAPN2, CAPN5, CAPNS1, CAPNS2, CAPRIN1, CAPZA1, CAPZA2, CAPZB, CARS1, CARS2, CASK, CASP3, CASP4, CAST, CAT, CAV1, CAV2, CAVIN1, CAVIN3, CBARP, CBR1, CBR3, CBX3, CCAR2, CCDC137, CCDC22, CCDC47, CCDC71, CCNDBP1, CCNY, CCNYL1, CCT2, CCT3, CCT4, CCT5, CCT6A, CCT7, CCT8, CD109, CD151, CD248, CD276, CD44, CD46, CD47, CD58, CD59, CD63, CD81, CD82, CD83, CD9, CD99, CDC37, CDC42, CDC42EP2, CDC42SE2, CDCA3, CDCP1, CDH13, CDH2, CDIP1, CDIPT, CDK4, CDK5RAP3, CDK6, CDS2, CEMIP2, CERS2, CFL1, CFL2, CHCHD3, CHCHD6, CHIC2, CHID1, CHMP3, CHMP6, CHP1, CHRM2, CHST11, CHST15, CHST3, CHST7, CIB1, CKAP4, CKAP5, CKB, CKLF, CLCC1, CLCN6, CLCN7, CLDN12, CLDN23, CLDND1, CLIC1, CLIC4, CLN3, CLPP, CLPTM1, CLPTM1L, CLTA, CLTC, CLTCL1, CMPK1, CMTM6, CNDP2, CNIH1, CNN1, CNN2, CNN3, CNOT1, CNOT12, CNOT9, CNP, CNTNAP1, COASY, COG3, COG7, COL12A1, COL1A1, COL1A2, COL6A1, COL6A2, COL6A3, COLEC12, COLGALT1, COMT, COPA, COPB1, COPB2, COPE, COPG2, COPS2, COPS3, COPS4, COPS5, COPS7A, COPS8, COPZ1, COPZ2, CORO1B, CORO1C, COTL1, COX4I1, COX7A2, COXFA4, CPD, CPNE1, CPNE3, CPOX, CPPED1, CPT1A, CPT2, CRABP2, CRAT, CRK, CROT, CRTAP, CRYZ, CS, CSDE1, CSE1L, CSNK1G1, CSNK1G2, CSNK1G3, CSNK2A2, CSPG4, CSRP1, CSRP2, CSTB, CSTF3, CTBP1, CTBP2, CTDSP1, CTDSPL, CTNNA1, CTNNA2, CTNNB1, CTNNBL1, CTNND1, CTPS1, CTSA, CTSB, CTSC, CTSD, CTSK, CTSL, CTSZ, CTTN, CUL1, CUL2, CUL3, CUL4A, CUL4B, CUL5, CUTA, CYB561D2, CYB5B, CYB5R1, CYB5R3, CYBRD1, CYC1, CYCS, CYFIP1, CYP20A1, CYP51A1, CYP7B1, CYRIB, CYS1, CYSTM1, DAD1, DAGLB, DAP3, DARS1, DAZAP1, DBN1, DCAF11, DCPH1, DCTN1, DCTN2, DCUN1D3, DDAH1, DDAH2, DDB1, DDOST, DDX17, DDX21, DDX3X, DDX46, DDX5, DDX6, DECR1, DEGS1, DEK, DERA, DERL1, DERL2, DESI2, DGKA, DHCR7, DHRS7, DHRS7B, DHX15, DHX30, DHX9, DIAPH1, DIPK1A, DIS3, DKC1, DLAT, DLD, DLGAP4, DLST, DMAC1, DNAAF5, DNAJA1, DNAJA2, DNAJB11, DNAJC10, DNAJC11, DNAJC13, DNAJC3, DNAJC5, DNAJC9, DNM1L, DNM2, DNPEP, DOCK5, DOHH, DPM1, DPM3, DPP3, DPP4, DPP7, DPY19L1, DPY19L3, DPYSL2, DPYSL3, DRG1, DRG2, DSTN, DUS2, DUSP22, DUSP3, DUT, DYM, DYNC1H1, DYNC1I2, DYNC1LI1, DYNC1LI2, DYNLT1, EBAG9, EBP, ECE1, ECH1, ECHDC1, ECI1, ECI2, ECPAS, EDC4, EDNRA, EEA1, EEF1B2, EEF1D, EEF1E1, EEF1G, EEF2, EEPD1, EFCAB14, EFR3A, EFR3B, EFTUD2, EGFR, EHD1, EHD2, EHD3, EHD4, EIF2A, EIF2AK2, EIF2B1, EIF2B3, EIF2B4, EIF2S1, EIF2S2, EIF3A, EIF3B, EIF3D, EIF3E, EIF3F, EIF3G, EIF3H, EIF3J, EIF3K, EIF3L, EIF3M, EIF4A1, EIF4A2, EIF4A3, EIF4E, EIF4G1, EIF4G2, EIF4G3, EIF4H, EIF5, EIF6, ELAVL1, ELMO2, ELMOD2, ELOB, ELOC, ELOVL1, ELOVL5, EMC1, EMD, EML2, EML4, EMP3, ENDOD1, ENG, ENO1, ENO2, ENTPD1, ENTPD4, ENTPD7, EPB41L2, EPB41L5, EPHX1, EPN1, EPRS1, EPS15, EPS15L1, EPS8L2, ERAP1, ERBIN, ERGIC1, ERGIC2, ERGIC3, ERH, ERLIN1, ERLIN2, ERMP1, ERO1A, ERP29, ERP44, ESD, ESYT1, ESYT2, ETF1, ETFA, ETFB, ETHE1, EVA1A, EVA1B, EWSR1, EXOC1, EXOC2, EXOC3, EXOC4, EXOC5, EXOC6B, EXOC7, EXOC8, EXTL2, EXTL3, EYA3, EZR, F2R, F3, FADS1, FAF2, FAH, FAHD1, FAM111B, FAM114A1, FAM114A2, FAM120A, FAM161B, FAM162A, FAM219A, FAM219B, FAM234A, FAM3C, FAP, FARP1, FARSA, FARSB, FAS, FASN, FBL, FBXL20, FBXO17, FBXO7, FBXW7, FDFT1, FDPS, FDXR, FEN1, FERMT2, FGF2, FH, FHIP2A, FHL1, FHL2, FHL3, FIBCD1, FIS1, FITM2, FKBP10, FKBP11, FKBP1A, FKBP3, FKBP4, FKBP8, FKBP9, FKRP, FLAD1, FLII, FLNA, FLNB, FLNC, FLOT1, FLOT2, FMN2, FMNL3, FN1, FNDC3A, FNDC3B, FNTA, FNTB, FRS2, FSCN1, FUBP1, FUBP3, FUCA1, FUS, FXR2, FYN, G3BP1, G6PD, GAA, GAK, GALE, GALK1, GALNS, GALNT1, GALNT2, GANAB, GAPDH, GART, GBA1, GBE1, GBF1, GBP1, GCLM, GCN1, GCNT4, GDI1, GDI2, GET3, GFPT1, GFPT2, GFUS, GGA2, GGH, GGT5, GGT7, GHITM, GIN1, GIT2, GJA1, GLB1, GLCE, GLG1, GLIPR2, GLMN, GLO1, GLOD4, GLRX, GLRX3, GLS, GLT8D2, GLTP, GMCL1, GMDS, GMPPA, GMPPB, GMPS, GNA11, GNA13, GNA14, GNAI1, GNAI2, GNAI3, GNAO1, GNAQ, GNAS, GNAZ, GNB1, GNB2, GNG12, GNL1, GNPAT, GNPDA1, GNPDA2, GNS, GOLGA2, GOLGA7, GOLGB1, GOLIM4, GOLM1, GOLT1B, GOPC, GORASP1, GORASP2, GOSR2, GOT1, GOT2, GPD2, GPI, GPM6B, GPNMB, GPR108, GPR176, GPR180, GPR183, GPRC5A, GPS1, GPX1, GPX4, GPX8, GRAMD2B, GRHPR, GRIPAP1, GRPEL1, GSDMD, GSDME, GSK3B, GSR, GSTK1, GSTM2, GSTM3, GSTO1, GSTP1, GTF2I, GTF3C1, GTPBP4, GYG1, GYS2, H1-5, H4C1, H6PD, HACD3, HACL2, HADH, HADHA, HADHB, HARS1, HAS2, HAT1, HAUS3, HBA1, HBB, HBS1L, HCCS, HCFC1, HDAC1, HDAC2, HDLBP, HEATR1, HEATR5A, HEATR6, HEG1, HERC4, HEXA, HEXB, HGS, HGSNAT, HIBADH, HIBCH, HINT1, HIVEP2, HK1, HK2, HLA-A, HLA-B, HLA-C, HLA-G, HM13, HMGB1, HMGCL, HMOX1, HMOX2, HNRNPA0, HNRNPA2B1, HNRNPA3, HNRNPAB, HNRNPD, HNRNPF, HNRNPH1, HNRNPH2, HNRNPH3, HNRNPK, HNRNPL, HNRNPM, HNRNPR, HNRNPU, HNRNPUL1, HNRNPUL2, HOOK3, HP1BP3, HPRT1, HRAS, HS1BP3, HSD17B10, HSD17B12, HSD17B4, HSDL2, HSP90AA1, HSP90AB1, HSP90B1, HSPA2, HSPA4, HSPA4L, HSPA5, HSPA8, HSPA9, HSPB1, HSPB6, HSPD1, HSPE1, HSPH1, HUWE1, HYOU1, IARS1, IARS2, ICAM1, ICOSLG, IDE, IDH1, IDH3A, IDH3B, IDI1, IER3IP1, IFI16, IFIT5, IFNGR1, IGF2BP2, IGF2BP3, IGF2R, IGSF8, IKBIP, IL17RA, IL17RB, IL1R1, IL27RA, IL6ST, IL7R, ILF2, ILF3, ILK, IMMT, IMPA1, IMPDH2, INF2, INPP1, INPP4B, INPP5A, IPO11, IPO4, IPO5, IPO7, IPO9, IQGAP1, IRF2BPL, IRF3, IRGQ, IST1, ISYNA1, ITGA2, ITGA6, ITGAV, ITGB1, ITM2B, ITM2C, ITPA, ITPRIP, ITPRIPL2, IVD, JAK1, JAM2, JAM3, KANK2, KARS1, KATNAL2, KCTD12, KDELR1, KDELR2, KDELR3, KDSR, KGD4, KHDRBS1, KHSRP, KIAA0319L, KIAA2013, KIDINS220, KIF5B, KLC1, KMT2B, KPNA2, KPNA3, KPNA4, KPNB1, KRTCAP2, KTN1, KYAT3, L1CAM, LACTB, LAMA5, LAMB1, LAMP1, LAMP2, LAMTOR1, LAMTOR2, LAMTOR3, LANCL1, LANCL2, LAP3, LAPTM4A, LARP4, LARS1, LASP1, LAYN, LCLAT1, LDHA, LDHB, LEMD2, LEMD3, LEPROT, LEPROTL1, LETM1, LGALS1, LGALS3, LGMN, LHFPL2, LHFPL6, LIMA1, LIMS1, LITAF, LMAN1, LMAN2, LMBRD1, LMCD1, LMF2, LMNA, LMNB1, LMNB2, LMO7, LNPEP, LONP1, LOX, LPAR1, LPCAT3, LPGAT1, LPP, LRCH1, LRIG1, LRP1, LRP10, LRP12, LRPPRC, LRRC1, LRRC15, LRRC47, LRRC57, LRRC59, LRRC8A, LRRC8C, LRRN4CL, LSM2, LSS, LTA4H, LUC7L2, LUC7L3, LXN, LYN, LYPLA2, LZIC, LZTS1, LZTS2, M6PR, MACF1, MACROH2A1, MAGED2, MAGT1, MALT1, MAN1A2, MAN1B1, MAN2A1, MANEA, MANF, MAP1B, MAP1S, MAP2K1, MAP2K3, MAP4, MAPK1, MAPK1IP1L, MAPRE1, MARCKS, MARCKSL1, MAT2A, MATR3, MAVS, MBOAT7, MCAM, MCCC1, MCM2, MCM3, MCM4, MCM5, MCM6, MCM7, MCMBP, MCOLN1, MCTS1, MDFIC, MDH1, MDH2, ME1, ME2, MEAK7, METAP2, MFSD1, MFSD12, MGLL, MGRN1, MGST1, MGST3, MICA, MICAL1, MICB, MICOS13, MICU2, MIF, MINPP1, MLEC, MLKL, MME, MMP14, MMP2, MMS19, MMUT, MOGS, MON2, MOXD1, MPDU1, MPI, MPST, MPV17, MRC2, MREG, MRGPRF, MRPS27, MRTO4, MSH2, MSH6, MSMO1, MSN, MSRA, MT-ATP6, MT-CO2, MT-ND4, MT-ND5, MTA2, MTAP, MTCH2, MTDH, MTHFD1, MTHFD1L, MTHFD2, MTOR, MTPN, MTX1, MTX2, MVP, MXRA7, MYADM, MYBBP1A, MYDGF, MYG1, MYH10, MYH14, MYH9, MYL6, MYL9, MYO15A, MYO18A, MYO1B, MYO1C, MYO1D, MYO1E, MYO3A, MYO5C, MYO6, MYOF, MYPN, N4BP3, NAA15, NAALADL2, NACA, NAE1, NAGA, NAGK, NAGLU, NAMPT, NANS, NAP1L1, NAP1L4, NAPA, NAPRT, NARS1, NASP, NAT14, NCALD, NCBP1, NCDN, NCEH1, NCKAP1, NCLN, NCS1, NCSTN, NDFIP1, NDFIP2, NDRG1, NDST1, NDUFA5, NDUFA9, NDUFAF4, NDUFB1, NDUFB4, NDUFB7, NDUFB8, NDUFS1, NDUFS2, NDUFS8, NDUFV1, NDUFV2, NECAP2, NECTIN2, NECTIN3, NEDD8, NEK7, NES, NEXN, NFKB1, NIBAN1, NIBAN2, NIN, NIT2, NME1, NMT1, NMT2, NNMT, NNT, NOCT, NOL3, NONO, NOP56, NOP58, NPC1, NPEPPS, NPHP3, NPM1, NQO1, NQO2, NR3C1, NRAS, NRBP1, NRCAM, NRDC, NRG1, NRP1, NRP2, NRSN2, NSDHL, NSF, NSUN2, NT5C2, NT5DC2, NT5E, NUCB2, NUCLEOLIN, NUDC, NUDT5, NUP107, NUP155, NUP160, NUP188, NUP205, NUP62, NUP85, NUP88, NUP93, NUTF2, NXF1, NXN, OAT, OCIAD1, OGDH, OGFRL1, OLA1, OPA1, OPTN, ORAI1, OSBP, OSBPL8, OSGEP, OSMR, OSTC, OSTF1, OTUB1, OVCA2, OXCT1, OXSR1, OXTR, P3H1, P3H3, P3H4, P4HA1, P4HA2, P4HB, PA2G4, PABPC4, PACSIN2, PACSIN3, PAFAH1B1, PAFAH1B2, PAFAH2, PAICS, PAIP1, PALLD, PALM, PALM2AKAP2, PALS1, PANK4, PANX1, PAPSS1, PAPSS2, PARK7, PARP1, PARP4, PARVA, PBXIP1, PC, PCBD1, PCBP1, PCBP2, PCCA, PCCB, PCDHGB5, PCK2, PCMT1, PCMTD1, PCMTD2, PCNA, PCYOX1, PDCD1LG2, PDCD6IP, PDE12, PDE8A, PDGFRB, PDHA1, PDHB, PDIA3, PDIA4, PDIA5, PDIA6, PDLIM1, PDLIM4, PDLIM5, PDLIM7, PDS5A, PDS5B, PDXDC1, PDXK, PEA15, PEBP1, PEF1, PELP1, PEPD, PERP, PES1, PFDN2, PFDN5, PFKL, PFKM, PFKP, PFN1, PFN2, PGAM1, PGD, PGK1, PGLS, PGM1, PGM2, PGM2L1, PGM3, PGM5, PGP, PGRMC1, PGRMC2, PHB1, PHB2, PHGDH, PHLDA2, PHPT1, PI4K2A, PI4K2B, PICALM, PIEZO1, PIGG, PIGS, PIGU, PIK3R4, PIP4K2A, PIP4P1, PITPNA, PITPNB, PITRM1, PKM, PLAA, PLBD2, PLCB3, PLCD1, PLCD3, PLD1, PLD3, PLEC, PLEKHA5, PLEKHO2, PLGRKT, PLIN3, PLOD1, PLOD2, PLOD3, PLP2, PLPBP, PLPP1, PLPP3, PLS3, PLSCR1, PLSCR3, PLSCR4, PLXNB2, PML, PMM2, PMP2, PMPCA, PMPCB, PMVK, PNP, PNPLA6, POFUT1, POGLUT3, POLR1C, POLR2E, POM121, POM121C, POMP, POR, PPA1, PPA2, PPFIBP1, PPIA, PPIB, PPIL1, PPM1A, PPM1B, PPM1G, PPME1, PPP1CA, PPP1CB, PPP1CC, PPP1R12A, PPP1R7, PPP2R1A, PPP2R5D, PPP2R5E, PPP3CA, PPP3R1, PPP5C, PPP6C, PPP6R3, PRAF2, PRCP, PRDX1, PRDX2, PRDX3, PRDX4, PRDX5, PRDX6, PREP, PRKAA1, PRKAB1, PRKAB2, PRKACA, PRKACB, PRKACG, PRKAG1, PRKAR1A, PRKAR2A, PRKAR2B, PRKCA, PRKCSH, PRKDC, PRKG1, PRMT1, PRNP, PROCR, PRP4K, PRPF6, PRPS2, PRRC1, PSAP, PSAT1, PSEN1, PSMA1, PSMA2, PSMA3, PSMA4, PSMA5, PSMA6, PSMA7, PSMB1, PSMB2, PSMB3, PSMB4, PSMB5, PSMB6, PSMB8, PSMC1, PSMC2, PSMC3, PSMC4, PSMC5, PSMC6, PSMD1, PSMD11, PSMD12, PSMD13, PSMD14, PSMD2, PSMD3, PSMD4, PSMD5, PSMD6, PSMD7, PSMD8, PSME1, PSME2, PSME3, PSME4, PSMF1, PSMG1, PTBP1, PTDSS1, PTDSS2, PTGES, PTGES3, PTGFRN, PTGIS, PTGR1, PTGS1, PTGS2, PTK7, PTPA, PTPN1, PTPN11, PTPN23, PTPRE, PTPRG, PTRH2, PTTG1IP, PUF60, PUM3, PURA, PURB, PVR, PXDN, PXN, PYCARD, PYCR1, PYCR2, PYGB, PYGL, QDPR, QPRT, QRICH1, RAB10, RAB13, RAB14, RAB21, RAB23, RAB34, RAB35, RAB3A, RAB3B, RAB3GAP1, RAB5A, RAB7A, RAB8A, RABGEF1, RABGGTA, RACK1, RAD23B, RAD50, RAI14, RAN, RANBP1, RANBP2, RANBP6, RANGAP1, RAP1A, RAP1B, RAP1GDS1, RAP2A, RAP2B, RAP2C, RARS1, RASA2, RBBP4, RBBP7, RBBP8, RBM14, RBM39, RBM4, RCC2, RCE1, RCN3, RDH10, RDH11, RDX, RECK, RECQL, REEP5, RELL1, RELT, RER1, RETREG3, RETSAT, REXO2, RFNG, RFT1, RFTN1, RFTN2, RGS19, RHBDD2, RHBDF1, RHOA, RHOB, RHOC, RHOG, RHOJ, RHOQ, RIC8A, RIF1, RINT1, RIPK1, RMDN2, RMDN3, RNF11, RNF141, RNF19B, RNF34, RNH1, RNPEP, RO60, ROBO1, ROGDI, ROMO1, ROR2, RP2, RPA1, RPE, RPL10, RPL10A, RPL11, RPL12, RPL13, RPL14, RPL15, RPL17, RPL18, RPL18A, RPL19, RPL21, RPL22, RPL23, RPL23A, RPL24, RPL27, RPL27A, RPL28, RPL29, RPL3, RPL30, RPL31, RPL32, RPL34, RPL35, RPL36, RPL37A, RPL38, RPL4, RPL5, RPL6, RPL7, RPL7A, RPL8, RPL9, RPLP1, RPLP2, RPN1, RPN2, RPRD1B, RPS10, RPS11, RPS12, RPS13, RPS14, RPS15, RPS15A, RPS16, RPS17, RPS18, RPS19, RPS2, RPS20, RPS21, RPS23, RPS24, RPS25, RPS27L, RPS28, RPS3, RPS3A, RPS4X, RPS4Y1, RPS5, RPS6, RPS7, RPS8, RPS9, RPSA, RRAS, RRAS2, RRBP1, RRM1, RRP12, RSL1D1, RSPRY1, RSU1, RTCA, RTCB, RTN2, RTN3, RTN4, RTRAF, RUVBL1, RUVBL2, S100A10, S100A11, S100A16, S100A4, S100A6, S1PR2, S1PR3, SACM1L, SAE1, SAMHD1, SAMM50, SAR1A, SAR1B, SARM1, SARNP, SCAF1, SCAMP1, SCAMP2, SCAMP3, SCAMP4, SCAP, SCARB1, SCARB2, SCARF2, SCCPDH, SCFD1, SCFD2, SCIN, SCP2, SCPEP1, SCRIB, SCRN1, SCYL1, SCYL2, SCYL3, SDC1, SDCBP, SDHA, SDHB, SEC11A, SEC13, SEC22B, SEC23A, SEC23B, SEC23IP, SEC24A, SEC24C, SEC24D, SEC31A, SEC61A1, SEC61B, SEC61G, SEC62, SEC63, SECTM1, SELENBP1, SELENOI, SELENOM, SELENOS, SERBP1, SERINC1, SERINC3, SERINC5, SERPINB2, SERPINB6, SERPINB8, SERPINE2, SERPINH1, SF3A3, SF3B1, SF3B3, SF3B4, SFPQ, SFT2D1, SFT2D3, SFXN1, SFXN3, SGCB, SGCD, SGCE, SGMS2, SGPL1, SGTA, SH3BGRL3, SH3GL1, SH3GLB1, SHC1, SHFL, SHISA4, SHMT2, SIDT2, SIPA1L1, SKIC2, SKIC3, SKP1, SLC11A2, SLC12A2, SLC12A4, SLC12A9, SLC16A1, SLC16A3, SLC16A6, SLC17A5, SLC19A1, SLC1A1, SLC1A2, SLC1A4, SLC1A5, SLC20A2, SLC22A4, SLC23A2, SLC25A1, SLC25A11, SLC25A12, SLC25A13, SLC25A24, SLC25A3, SLC25A4, SLC25A5, SLC25A6, SLC26A11, SLC26A2, SLC26A6, SLC27A1, SLC27A3, SLC27A4, SLC2A1, SLC2A6, SLC30A1, SLC30A5, SLC30A6, SLC30A7, SLC31A1, SLC33A1, SLC35B2, SLC35C1, SLC35E1, SLC35E2B, SLC35F2, SLC35F5, SLC35F6, SLC38A1, SLC38A10, SLC38A2, SLC39A1, SLC39A14, SLC3A2, SLC41A3, SLC44A1, SLC44A2, SLC46A3, SLC49A4, SLC4A7, SLC5A3, SLC5A6, SLC61A1, SLC75A1, SLC7A1, SLC7A2, SLC7A5, SLC8A1, SLC9A1, SLC9A6, SLC9A7, SLC9A9, SLC9B2, SLC9C2, SLC9D1, SLCO4A1, SLIRP, SMAD4, SMARCA5, SMARCC2, SMC1A, SMC3, SMDT1, SNAP23, SNAP25, SND1, SNRNP200, SNRNP70, SNRPD1, SNRPD2, SNRPE, SNRPF, SNTB2, SNU13, SNX1, SNX17, SNX18, SNX2, SNX3, SNX5, SNX6, SNX9, SOAT1, SOD2, SORD, SORT1, SPAG1, SPAG9, SPARC, SPART, SPATA20, SPCS1, SPCS2, SPCS3, SPECC1, SPG21, SPINT1, SPNS1, SPPL2A, SPPL2B, SPPL3, SPR, SPRED1, SPRED2, SPRY2, SPRY4, SPRYD7, SPTAN1, SPTBN1, SPTLC1, SPTLC2, SQLE, SQOR, SQSTM1, SRI, SRM, SRP54, SRP68, SRP72, SRPRA, SRPRB, SRR, SRRM1, SRRM2, SRRT, SRSF1, SRSF11, SRSF2, SSB, SSPN, SSR1, SSR3, SSR4, SSRP1, ST3GAL2, STAM, STARD3NL, STAT1, STAT2, STAT3, STAU1, STBD1, STEAP3, STIM1, STING1, STIP1, STK24, STK3, STK38, STK39, STOM, STOML1, STOML2, STRA6, STRAP, STT3A, STT3B, STX10, STX11, STX12, STX6, STX7, STX8, STXBP1, STXBP3, SUB1, SUCLG2, SUGT1, SUMF1, SUN1, SUN2, SUPT16H, SURF4, SVIP, SWAP70, SYNCRIP, SYNE3, SYNGR1, SYNGR2, SYPL1, SYPL2, SYVN1, TACC1, TAGLN, TAGLN2, TALDO1, TAP1, TAP2, TAPBP, TARDBP, TARS1, TBC1D8B, TBCD, TCIRG1, TCP1, TECR, TELO2, TENM3, TEP1, TES, TEX10, TFG, TFPI2, TFRC, TGFB1I1, TGFBR1, TGFBRAP1, TGM2, THBD, THOP1, THY1, TICAM2, TIMM44, TIMP1, TIMP3, TIPRL, TJP1, TKFC, TKT, TLN1, TLN2, TM4SF1, TM9SF1, TM9SF2, TM9SF3, TM9SF4, TMBIM1, TMCO1, TMED1, TMED10, TMED2, TMED7, TMEM100, TMEM106B, TMEM106C, TMEM115, TMEM119, TMEM120B, TMEM123, TMEM147, TMEM161A, TMEM165, TMEM168, TMEM176B, TMEM179B, TMEM181, TMEM184C, TMEM192, TMEM205, TMEM214, TMEM219, TMEM222, TMEM231, TMEM245, TMEM263, TMEM268, TMEM33, TMEM43, TMEM47, TMEM50A, TMEM50B, TMEM54, TMEM59, TMEM63A, TMEM63B, TMEM87A, TMEM87B, TMEM97, TMEM98, TMOD3, TMPO, TMPPE, TMT1A, TMTC3, TMX1, TMX2, TMX3, TMX4, TNC, TNFAIP2, TNFAIP8, TNFRSF10A, TNFRSF10B, TNFRSF10D, TNFRSF12A, TNPO1, TNPO2, TNPO3, TNS1, TNS3, TOGARAM2, TOM1, TOMM22, TOMM34, TOMM40, TOMM70, TOP1, TOR1A, TOR1AIP1, TOR4A, TP53BP1, TPBG, TPCN1, TPD52L2, TPI1, TPM3, TPM4, TPP1, TPP2, TPT1, TRAF1, TRAM1, TRAP1, TRAPPC3, TRIM23, TRIM25, TRIM28, TRIM32, TRIOBP, TRIP12, TRIP6, TRMT6, TRPM4, TRPV2, TSG101, TSLIG3A, TSLIG3B, TSN, TSNAX, TSPAN13, TSPAN14, TSPAN15, TSPAN3, TSPAN4, TSPAN5, TSPAN6, TSPAN9, TSPO, TTC39C, TTLL12, TTN, TTYH3, TUBA1C, TUBB, TUBB3, TUBB4B, TUBB6, TUBB8, TUBGCP3, TUFM, TUSC2, TWF1, TWF2, TXLNA, TXN, TXNDC17, TXNDC5, TXNRD1, TYMP, U2AF2, UAP1, UAP1L1, UBA1, UBA2, UBA3, UBA5, UBA6, UBE2I, UBE2K, UBE2L3, UBE2M, UBE2Z, UBE3C, UBE4A, UBR4, UBTD1, UBTD2, UBXN1, UCHL1, UCHL3, UCK2, UFD1, UFL1, UFM1, UGCG, UGDH, UGGT1, UGP2, ULBP1, UMPS, UNC45A, UNC50, UPF1, UQCRC1, UQCRC2, UQCRQ, USO1, USP12, USP14, USP15, USP3, USP32, USP5, USP7, USP9X, UTRN, UVRAG, VAC14, VAMP2, VAMP3, VAMP4, VAMP5, VAMP7, VANGL1, VAPA, VAPB, VARS1, VASN, VASP, VAT1, VAV2, VCL, VCP, VDAC1, VDAC2, VDAC3, VIM, VKORC1, VKORC1L1, VMP1, VPS18, VPS25, VPS26A, VPS26C, VPS28, VPS29, VPS33A, VPS35, VPS35L, VPS45, VPS4B, VPS50, VPS51, VTA1, WARS1, WASHC4, WASHC5, WDFY1, WDR1, WFS1, WIPI1, WLS, WNK1, XPNPEP1, XPO1, XPO5, XPO6, XPO7, XPOT, XRCC5, XRCC6, XRN2, XXYLT1, XYLT1, YARS1, YARS2, YBX3, YES1, YIF1A, YIF1B, YIPF2, YIPF3, YIPF5, YIPF6, YKT6, YWHAB, YWHAE, YWHAG, YWHAH, YWHAQ, YWHAZ, ZC3H15, ZC4H2, ZDHHC13, ZDHHC14, ZDHHC17, ZDHHC18, ZDHHC20, ZDHHC3, ZDHHC4, ZDHHC5, ZDHHC6, ZDHHC7, ZDHHC9, ZFR, ZMPSTE24, ZNF207, ZNF227, ZNF407, ZNRF1, ZNRF2, ZW10, ZYX, ZZEF1
